Paper: PMC11835751 (part 2 of 3)
Gene lists read by software from the paper's tables and supplementary files (Rummagene). Names were converted to human gene symbols, whatever the organism studied; row order is not kept.

Column: 41591_2024_3407_MOESM2_ESM.xlsx-Supplementary_Table_7-Unnamed_7
Genes (1849): A1BG A2M ABAT ABCA1 ABCC3 ABCG1 ABCG2 ABI3BP ABLIM1 ACADSB ACKR3 ACSL3 ACSL4 ACSL5 ACSM3 ACTA2 ACTG2 ACTN1 ACVRL1 ADA2 ADAM33 ADAMTS1 ADAMTS12 ADAMTS16 ADAMTS19 ADAMTS2 ADAMTS5 ADAMTS6 ADAMTS8 ADAMTS9 ADCY3 ADCYAP1R1 ADGB ADGRA2 ADGRD1 ADGRE5 ADGRF1 ADGRF5 ADGRL4 ADIRF ADISSP ADM ADRA2A ADRA2C AEBP1 AFF3 AGBL2 AGPAT5 AGR2 AGR3 AHI1 AIF1 AIMP1 AK7 AK9 AKAP12 AKAP13 AKAP14 AKAP19 AKR1C3 AKT3 ALCAM ALDH1A1 ALDH1A2 ALDH1A3 ALDH1L1 ALDH2 ALDH3B1 ALDH3B2 ALDH6A1 ALKAL2 ALOX5AP ALPG ALPL AMD1 AMIGO2 ANAPC4 ANGPT2 ANK2 ANK3 ANKMY1 ANKRD18A ANKRD26 ANKRD29 ANKRD35 ANKRD37 ANKRD42 ANKRD45 ANKRD55 ANKRD66 ANKUB1 ANLN ANO1 ANTXR1 ANTXR2 ANXA1 ANXA2 ANXA4 AOC1 AOX1 AP1S2 APBB2 APCDD1 APLP2 APOBEC4 APOC1 APOD APOE APOL1 APOL2 APOL4 AQP3 AQP5 AR ARG2 ARHGAP18 ARHGAP20 ARHGAP26 ARHGAP29 ARHGDIB ARHGEF38 ARID5B ARL4C ARL4D ARL5B ARMC2 ARMC3 ARRDC3 ASRGL1 ASS1 ATAD2 ATF3 ATOH8 ATP1A1 ATP1B1 ATP1B2 ATP2C2 ATP5IF1 ATP6V1A ATP6V1C2 ATP6V1G1 ATP8A2 ATXN1 AVPI1 AVPR1A AXL B2M B4GALNT3 BAALC BARD1 BASP1 BBOF1 BCAT1 BCL2L10 BEX1 BGN BHLHE40 BHLHE41 BICC1 BICD1 BIRC3 BIRC5 BMP1 BMPR1B BNC2 BRCA2 BST2 BTAF1 BTG2 BTG3 BUB1 C11orf16 C11orf96 C11orf97 C12orf75 C1QA C1QB C1QC C1QTNF6 C1R C1S C1orf122 C1orf21 C1orf54 C1orf87 C20orf96 C21orf58 C22orf15 C2CD4A C2CD4B C3 C4BPA C5AR1 C6 C6orf118 C6orf132 C7orf57 CA12 CABCOCO1 CACNA2D1 CADM1 CALCRL CALD1 CALM2 CALML4 CAMK2N1 CAPN6 CAPS CAPS2 CAPSL CATIP CATSPERB CATSPERD CAV1 CAVIN1 CAVIN2 CAVIN3 CBR3 CC2D2A CCBE1 CCDC146 CCDC17 CCDC170 CCDC171 CCDC180 CCDC181 CCDC187 CCDC191 CCDC198 CCDC33 CCDC34 CCDC40 CCDC6 CCDC60 CCDC68 CCDC69 CCDC74A CCDC74B CCDC78 CCDC80 CCDC81 CCDC88A CCDC88C CCHCR1 CCL2 CCL3 CCL3L1 CCL4 CCL5 CCN1 CCN2 CCNA1 CCNB1 CCNB2 CCND1 CCND2 CCNL1 CCNO CCP110 CD164L2 CD24 CD248 CD34 CD36 CD44 CD47 CD55 CD74 CD83 CD93 CDA CDC14A CDC20B CDC42EP5 CDH11 CDH13 CDH16 CDH2 CDH5 CDHR3 CDHR4 CDK1 CDK6 CDKN1A CDKN1C CDKN2AIP CDYL2 CEBPB CEL CEMIP2 CENPE CENPF CENPK CENPM CENPU CEP112 CEP126 CEP128 CEP290 CEP350 CEP55 CEP70 CEP78 CEP83 CETN2 CFAP100 CFAP107 CFAP126 CFAP141 CFAP144 CFAP157 CFAP161 CFAP210 CFAP221 CFAP251 CFAP263 CFAP276 CFAP298 CFAP299 CFAP300 CFAP36 CFAP43 CFAP44 CFAP45 CFAP46 CFAP47 CFAP52 CFAP53 CFAP54 CFAP57 CFAP58 CFAP65 CFAP69 CFAP70 CFAP73 CFAP74 CFAP77 CFAP90 CFAP91 CFAP95 CFAP96 CFD CFH CFTR CGNL1 CHST2 CHST6 CHST9 CHSY1 CIBAR2 CIMAP1B CIMAP3 CIMIP1 CIMIP2B CIMIP2C CITED2 CITED4 CKAP2 CKB CKS2 CLCA4 CLDN10 CLDN22 CLDN3 CLDN4 CLDN5 CLEC2B CLEC4E CLGN CLIC6 CLIP3 CLMP CLSPN CLSTN2 CLU CLXN CMTM3 CMYA5 CNKSR3 CNN3 CNTN1 CNTRL COL12A1 COL14A1 COL15A1 COL18A1 COL1A1 COL1A2 COL21A1 COL23A1 COL27A1 COL3A1 COL4A1 COL4A2 COL4A5 COL5A1 COL5A2 COL5A3 COL6A1 COL6A2 COL6A3 COL7A1 COL9A2 COMP COPZ2 COTL1 COX6A1 COX7A1 CP CPE CPEB4 CPED1 CPLANE1 CPM CPXM1 CRABP2 CREB3L1 CRIM1 CRIP1 CRISP2 CRISP3 CRISPLD1 CROCC2 CRYAB CRYBG3 CSF1 CSPP1 CSRNP1 CSRP2 CTNNA2 CTSC CTSH CTSK CTSS CTTNBP2 CTXN1 CWH43 CXCL1 CXCL12 CXCL14 CXCL17 CXCL2 CXCL3 CXCL8 CXCR4 CYB5A CYBA CYBB CYBRD1 CYP26A1 CYP2C9 CYP3A5 CYP4B1 CYYR1 DAAM1 DAB1 DAB2 DAPP1 DAW1 DCDC1 DCDC2 DCDC2B DCHS1 DCN DCPS DCXR DDIT3 DDIT4 DDR2 DDX52 DEFB1 DENND11 DEUP1 DGKD DHCR24 DHRS3 DHRS7 DIO2 DIPK2B DKK3 DLC1 DLEC1 DLG5 DLGAP5 DMD DMKN DNAAF1 DNAAF11 DNAAF4 DNAAF6 DNAH10 DNAH11 DNAH12 DNAH2 DNAH3 DNAH5 DNAH6 DNAH7 DNAH9 DNAI1 DNAI2 DNAI3 DNAI4 DNAI7 DNAJA4 DNAJB1 DNALI1 DNER DNM1 DPP4 DPP6 DPYSL2 DRC1 DRC10 DRC11 DRC12 DRC2 DRC3 DRC7 DRC9 DSC2 DSEL DSP DST DTHD1 DTX1 DUOX1 DUOXA1 DUSP1 DUSP2 DUSP23 DUSP4 DUSP5 DUSP6 DYDC1 DYDC2 DYNC2H1 DYNC2I1 DYNLRB2 DYNLT2B DYNLT3 DYNLT4 DYNLT5 DYSF DZIP1 DZIP1L DZIP3 E2F7 EBF1 ECI2 ECM1 ECM2 ECT2L EDN1 EDN3 EDNRA EDNRB EEA1 EEF1B2 EFCAB10 EFEMP1 EFHB EFHC2 EFHD1 EFNA1 EFNB2 EGFL6 EGFL7 EGLN3 EGR1 EGR3 EHD2 EIF4E3 ELAPOR1 ELF3 ELK3 ELN ELP3 EMCN EMID1 EMILIN1 EMILIN2 EMILIN3 EMP1 EMP3 ENG ENKUR ENPP1 ENPP2 ENPP3 ENTPD3 EPAS1 EPB41L2 EPHA2 EPHB3 EPS8 EPSTI1 ERBB4 ERICH3 ERLEC1 ERLN ERN1 EVC EZH2 F10 F2R F3 FABP5 FABP6 FADS1 FADS2 FAM107A FAM110C FAM13A FAM177A1 FAM181B FAM20A FAM216B FAM227A FAM229B FAM3C FAM43A FAM81B FAM89A FANK1 FAP FAT3 FBLN1 FBLN2 FBLN5 FBN1 FBXO15 FBXO32 FCGBP FCGRT FERMT2 FGD5 FGF14 FGF2 FGF7 FGF9 FGFBP1 FGL2 FHAD1 FHL1 FILIP1 FJX1 FKBP10 FKBP5 FKBP7 FLNA FLRT2 FLT1 FMOD FN1 FNIP2 FOLR1 FOS FOSB FOSL1 FOSL2 FOXJ1 FOXL2 FOXO1 FOXP1 FREM2 FRMD6 FRMPD2 FRYL FSCN1 FSTL1 FSTL3 FTH1 FXYD1 FXYD2 FXYD3 FXYD4 FXYD5 FYB1 FYN G0S2 GABARAPL1 GABRP GADD45A GADD45B GADD45G GAL GAPDH GAS1 GAS2L2 GASK1B GAST GATA2 GBP1 GBP2 GBP4 GCLC GDA GDF15 GDF7 GEM GFOD1 GJA1 GJA4 GJB2 GJB6 GLA GLIPR1 GMFG GMNC GMNN GMPR GNAS GNG11 GNLY GOLGA8A GOLGA8N GOLIM4 GON7 GP2 GPNMB GPR161 GPR183 GPRC5A GPT2 GPX3 GPX8 GRAMD1C GRAMD2A GREB1 GREM2 GRN GSDME GSN GSTA3 GSTM3 GUCY1A2 GUSB GYPC GZMA H1-0 H1-1 H1-2 H1-3 H1-4 H1-5 H2AC11 H2AC12 H2AX H2AZ1 H3-3A H4C3 HABP2 HACD1 HAL HAND2 HAP1 HEG1 HELLS HELZ HEPH HERPUD1 HES1 HES4 HES5 HES6 HEY1 HGD HIC1 HIPK1 HKDC1 HLA-B HLA-DMB HLA-DOB HLA-DPA1 HLA-DPB1 HLA-DRA HLA-DRB1 HLA-DRB5 HMGB2 HMGCR HMGCS1 HMGN3 HMGN5 HNMT HNRNPA1 HNRNPH1 HOATZ HOMER2 HOPX HOXA10 HOXA11 HOXC4 HOXD10 HOXD9 HPGD HPSE2 HSD17B2 HSP90AA1 HSPA1A HSPA1B HSPA2 HSPA4L HSPB6 HSPG2 HSPH1 HTRA1 HYCC1 HYDIN HYLS1 ICAM1 ID1 ID3 ID4 IDH1 IDI1 IDO1 IDO2 IER2 IER3 IER5 IER5L IFI16 IFI27 IFI27L2 IFI6 IFIT3 IFITM3 IFNGR1 IFT54 IFT57 IFT81 IGF1 IGFBP1 IGFBP2 IGFBP3 IGFBP4 IGFBP5 IGFBP6 IGFBP7 IHH IK IL15 IL1B IL1R1 IL1R2 IL32 IL33 IL4I1 IL5RA IL6 IL6ST IMPA2 INAFM1 INPP4B INSIG1 INSR IQGAP2 IQUB IRF1 IRX3 ISG15 ISLR ISYNA1 ITGA1 ITGA2 ITGA4 ITGA6 ITGA8 ITGA9 ITGB8 ITIH5 ITM2C ITPKC ITPR2 IVNS1ABP JAG1 JAZF1 JCAD JUN JUNB KANK2 KCNG1 KCNJ2 KCNK6 KCNRG KCTD12 KDM6B KDR KIAA0232 KIAA1210 KIAA2012 KIF11 KIF19 KIF20B KIF21A KIF24 KIF26B KIF27 KIF4A KIF6 KIF9 KIRREL1 KLF10 KLF2 KLF4 KLF5 KLF6 KLF9 KLHL13 KLHL6 KLK11 KMO KNDC1 KPNA2 KRT17 KRT19 KRT23 KRT7 KRT8 LAMA2 LAMA3 LAMA4 LAMA5 LAMB1 LAMB3 LAMC3 LAMP5 LAPTM5 LAYN LCA5 LCN2 LCP1 LDB2 LDHA LDLR LDLRAD1 LEF1 LEFTY1 LEFTY2 LGALS1 LGALS3 LGR5 LHFPL6 LIF LIFR LIMCH1 LIMS1 LINGO1 LKAAEAR1 LMCD1 LMNB1 LMNTD1 LMO2 LMO4 LMO7 LMOD1 LONRF2 LOX LOXL2 LPAR3 LPIN2 LPIN3 LRATD2 LRBA LRP1 LRP2BP LRRC1 LRRC10B LRRC17 LRRC26 LRRC34 LRRC46 LRRC71 LRRC74B LRRC75A LRRIQ1 LRRK1 LRRTM1 LSAMP LSP1 LTBP1 LTBP2 LTBP4 LTF LUM LYPLAL1 LYZ MAD2L1 MAF MAFB MAFF MAGED1 MAGEH1 MAGI1 MAK MAL MAML2 MAN1A1 MAOA MAOB MAP1A MAP1B MAP2K6 MAP3K19 MAP3K5 MAP6 MAP7 MAP9 MAPK15 MAPK8IP3 MAPRE3 MARCHF10 MARCKS MARCKSL1 MATN2 MB MBNL2 MCAM MCC MDFIC MDH1B MDK MDM2 MECOM MEDAG MEF2C MEIS1 MEIS2 MET MFGE8 MFSD2A MGP MGST2 MIDEAS MIDN MIF MITF MKI67 MLF1 MME MMP11 MMP16 MMP2 MMP26 MMP7 MNS1 MOK MORN2 MORN3 MORN5 MOSPD1 MOXD1 MPHOSPH10 MPZL2 MRC2 MRGPRF MRLN MROH9 MRPL3 MRPS2 MS4A8 MSLN MSX1 MSX2 MT-ATP8 MT-CO3 MT-ND1 MT-ND2 MT-ND3 MT-ND4L MT-ND5 MT1E MT1F MT1G MT1H MT1M MT1X MT2A MT3 MTARC1 MTCL1 MTF1 MTHFD2 MTR MUC12 MUC13 MUC15 MUC16 MXRA5 MXRA8 MYADM MYB MYC MYCBPAP MYH11 MYL9 MYLK MYLK3 MYO10 MYO1B MYO3B MYOF NABP1 NAMPT NAP1L1 NAP1L3 NAV2 NBEA NBL1 NCOA7 NDN NDNF NDP NDRG1 NEBL NEDD4 NEDD9 NEK10 NEK11 NEK2 NEK5 NES NETO2 NFIA NFIB NFIX NFKBIA NFKBID NFKBIZ NHERF1 NHS NICOL1 NID1 NID2 NKG7 NKTR NLGN2 NLRP1 NME5 NNMT NOSTRIN NOTCH3 NPAS3 NPHP1 NPR1 NPR3 NPW NR2F1 NR2F2 NR4A1 NR4A2 NR4A3 NR5A2 NRARP NRG2 NRP1 NRXN2 NRXN3 NSG1 NT5E NTRK3 NUAK1 NUAK2 NUDT16 NUDT4 NUP153 NUPR1 NUSAP1 NWD1 OAT OCIAD2 ODAD1 ODAD2 ODAD4 ODC1 ODF2L OFD1 OGN OLFM4 OLFML2B OLFML3 OMG OPRK1 ORAI2 OSBPL1A OSR2 OVGP1 OVOL1 OXCT1 P2RY14 P3H2 P3H3 P4HA1 PABPC4 PABPC4L PACRG PAEP PAGE4 PALLD PALMD PAM PAMR1 PAPLN PAPPA PAPSS1 PAPSS2 PARM1 PAX2 PAX8 PCCA PCDH10 PCDH17 PCDH18 PCDH7 PCLO PCM1 PCOLCE PCSK1N PDCD4 PDE5A PDGFRA PDGFRB PDK4 PDLIM1 PDLIM4 PDPN PDS5B PDZD2 PDZK1IP1 PDZRN3 PEA15 PEAK1 PECAM1 PEG10 PERP PGGHG PGR PGRMC1 PHF8 PHGDH PHKG1 PHLDA1 PHLDA2 PHLDB1 PHYHIPL PIERCE1 PIGR PIH1D2 PIK3R1 PIM1 PIM3 PKDCC PKHD1L1 PLA2G10 PLA2G4F PLA2G7 PLAAT2 PLAAT3 PLAAT4 PLAC8 PLAGL1 PLAT PLAU PLCB1 PLCB4 PLCE1 PLCL1 PLCXD3 PLD5 PLEKHA4 PLEKHH2 PLEKHS1 PLIN2 PLK2 PLK4 PLPP1 PLPPR3 PLTP PLXNA3 PLXNC1 PLXND1 PMAIP1 PMEPA1 PMM1 PMP22 PNP PODXL POLR1F POU5F1 PPA1 PPIA PPIL6 PPM1H PPM1L PPP1R14A PPP1R15A PPP1R1B PPP1R2 PPP1R3B PPP1R3G PPP1R42 PRAME PRDM1 PRICKLE1 PRICKLE2 PRKCA PRKG1 PRKX PRNP PRR15 PRR29 PRRX1 PRSS12 PRTFDC1 PRTG PRUNE2 PSAT1 PSD PSD3 PSIP1 PTCH1 PTGDS PTGS1 PTGS2 PTK7 PTMS PTN PTP4A1 PTPN13 PTPN14 PTPRC PTPRD PTPRR PTPRT PTTG1 PWWP3B PXDN PYGO1 QKI QSOX1 RAB11A RAB11FIP1 RAB31 RAB36 RAB3IL1 RAI14 RALGAPA2 RALGDS RAMP1 RAMP2 RAP2B RARRES1 RARRES2 RASD1 RASSF2 RASSF4 RASSF8 RBMX RBP1 RBP4 RBP7 RCSD1 RDH10 REEP1 REL RERE RETREG1 REV3L RFTN1 RFX2 RFX3 RGCC RGS1 RGS10 RGS16 RGS2 RGS22 RGS7BP RHOB RHOJ RIBC1 RIBC2 RIIAD1 RILPL2 RIMKLB RIPK4 RNASE1 RNASET2 RND3 RNF150 RNF152 RNF183 RNF19A ROBO1 ROBO4 ROPN1L RORB RP1 RPGR RPL10 RPL10A RPL11 RPL12 RPL13 RPL13A RPL18A RPL22L1 RPL23A RPL29 RPL3 RPL32 RPL34 RPL35A RPL36A RPL37 RPL37A RPL41 RPL5 RPL6 RPL7A RPL8 RPLP1 RPS10 RPS12 RPS14 RPS15A RPS17 RPS18 RPS19 RPS2 RPS23 RPS24 RPS26 RPS27 RPS27A RPS3 RPS3A RPS4X RPS5 RPS6 RPS6KA5 RPS7 RPS8 RPS9 RPSA RRAD RSPH1 RSPH4A RSPH9 RUNX1T1 RUVBL1 RXFP1 S100A1 S100A10 S100A11 S100A14 S100A16 S100A4 S100A6 S100A9 S100P S1PR3 SAA1 SAA2 SAMD11 SAMD9 SAMHD1 SAT1 SAXO2 SAXO4 SCARA5 SCCPDH SCD SCGB1D2 SCGB1D4 SCGB2A1 SCGB2A2 SCIN SCNN1B SCNN1G SDC2 SDC3 SDC4 SDCBP2 SDK1 SDK2 SEC11C SEC14L1 SECISBP2L SELENOM SEMA3A SEMA3B SEMA3C SEMA3E SEMA5A SERPINA1 SERPINA5 SERPINA6 SERPINB9 SERPINE2 SERPINF1 SERPING1 SERPINH1 SESN3 SESTD1 SFN SFRP1 SFRP4 SFTA2 SGK1 SGO2 SH3BGRL3 SH3KBP1 SH3PXD2A SH3YL1 SHISA6 SHROOM3 SIAH3 SIPA1L2 SKIL SLAIN1 SLC15A1 SLC15A2 SLC15A4 SLC16A1 SLC16A6 SLC16A7 SLC17A8 SLC18A2 SLC1A1 SLC1A5 SLC20A1 SLC22A5 SLC23A1 SLC24A3 SLC25A1 SLC25A25 SLC25A29 SLC26A2 SLC26A7 SLC2A3 SLC30A2 SLC34A2 SLC37A2 SLC38A1 SLC38A2 SLC39A10 SLC39A14 SLC3A1 SLC40A1 SLC43A1 SLC44A1 SLC46A2 SLC47A1 SLC47A2 SLC4A7 SLC51B SLC60A1 SLC6A6 SLC7A1 SLC7A2 SLC7A4 SLC7A8 SLC8A1 SLCO3A1 SLF2 SLFN13 SLFN5 SLIT3 SLPI SMAD9 SMARCA1 SMC2 SMC4 SMIM24 SMIM31 SMOC2 SMS SMTN SNAI2 SNCAIP SNRNP25 SNTN SNX10 SNX29 SOBP SOCS1 SOCS2 SOCS3 SOD2 SOD3 SORD SOX17 SOX5 SOX7 SPA17 SPACA9 SPAG1 SPAG16 SPAG17 SPAG6 SPAG8 SPAG9 SPARC SPARCL1 SPATA17 SPATA18 SPATA4 SPATA6 SPDEF SPEF1 SPEF2 SPHK1 SPINK1 SPMIP6 SPOCK1 SPON1 SPON2 SPP1 SPRY1 SPTBN1 SPTLC3 SQLE SRARP SRD5A2 SRD5A3 SRGN SST ST3GAL1 ST3GAL5 ST3GAL6 ST6GALNAC1 STC1 STEAP4 STIL STING1 STK33 STMN1 STMND1 STOM STOML3 STRA6 STX18 STX2 STXBP6 SULF1 SULF2 SVEP1 SVIL SYBU SYNC SYNE1 SYNE2 SYNPO2 SYT1 SYT11 SYT14 TACSTD2 TAGLN TAP1 TBCK TBX3 TC2N TCEAL5 TCEAL7 TCF4 TCF7L2 TCIM TCN1 TEKT1 TEKT2 TEKT4 TET1 TEX9 TFCP2L1 TFPI2 TGFB1I1 TGFB2 TGFBI TGFBR3 TGM2 THBD THBS1 THBS2 THEM4 THSD4 THSD7A THY1 TIMP1 TIMP2 TIMP3 TIPARP TIPE1 TK1 TLE1 TLE4 TM4SF1 TM4SF18 TMC5 TMEM101 TMEM119 TMEM132B TMEM132C TMEM144 TMEM154 TMEM158 TMEM176B TMEM190 TMEM196 TMEM200A TMEM200C TMEM232 TMEM37 TMEM45A TMEM92 TMSB10 TMSB4X TMT1A TMX4 TNC TNF TNFAIP2 TNFAIP3 TNFRSF12A TNFSF10 TNNC1 TNNT1 TNS1 TOGARAM2 TOP2A TP53INP1 TP73 TPD52L1 TPM1 TPM2 TPM4 TPPP3 TPX2 TRAM1 TRH TRIB1 TRIM31 TRIM55 TRNP1 TRPC6 TRPM6 TSC22D1 TSC22D3 TSGA10 TSHZ2 TSHZ3 TSKU TSNAXIP1 TSPAN1 TSPAN4 TSPAN8 TTC21A TTC21B TTC29 TTLL7 TTN TUBA1A TUBA1B TUBA4A TUBA4B TUBB2A TUBB4B TUNAR TUT7 TWIST1 TWIST2 TXNDC16 TXNIP TYMP TYMS TYROBP UACA UBE2C UBN2 UBR5 UBXN10 UCK2 UGT2B17 ULK1 ULK4 UNC5B UPK1B UPP1 USP13 USP2 USP53 UTRN VASN VCAN VCL VEGFA VIM VMP1 VNN1 VPS13B VPS13C VSTM4 VTCN1 VWA3A VWA3B VWC2 VWF WARS1 WDFY3 WDR38 WDR49 WDR54 WDR72 WFDC2 WHRN WIPF1 WNT16 WNT2 WNT4 WNT5A WNT7A WSB1 WT1 WTAP WWTR1 XAF1 XDH ZBBX ZBTB20 ZC3H12A ZC3HAV1 ZCCHC12 ZCCHC24 ZDBF2 ZDHHC1 ZEB1 ZEB2 ZFP36 ZFP36L1 ZFP36L2 ZMIZ1 ZMYND10 ZNF331 ZNF516 ZNF532 ZNF611 ZNF711 ZYX

Column: 41591_2024_3407_MOESM2_ESM.xlsx-Supplementary_Table_8-Unnamed_1
Genes (1370): A2M ABAT ABCA1 ABCC3 ABCG1 ABCG2 ABI3BP ABLIM1 ACADSB ACKR3 ACSL3 ACSL5 ACSM3 ACTA2 ACTN1 ADA2 ADAM23 ADAMTS19 ADAMTS2 ADAMTS3 ADAMTS6 ADAMTS9 ADCYAP1R1 ADGB ADGRA2 ADGRF1 ADGRL3 ADIRF ADISSP ADM ADRA2A AEBP1 AGPAT5 AGR2 AGR3 AIMP1 AK7 AK9 AKAP13 AKAP14 AKAP19 AKR1C3 ALCAM ALDH1L1 ALDH2 ALDH6A1 ALKAL2 ALPG ALPP AMIGO2 ANAPC4 ANGPTL1 ANK2 ANK3 ANKRD29 ANKRD35 ANKRD37 ANKRD66 ANLN ANO1 ANTXR1 ANXA1 ANXA2 ANXA4 AOX1 APCDD1 APLP2 APOC1 APOD APOE APOL1 APOL2 AQP3 AQP5 AR ARG2 ARHGAP18 ARHGAP20 ARHGAP26 ARHGAP29 ARID5B ARL4C ARL4D ARL5B ARMC2 ARMC3 ARRDC3 ASRGL1 ASS1 ATF3 ATOH8 ATOSA ATP1A1 ATP1B1 ATP2B3 ATP2C2 ATP5IF1 ATP6V1A ATP6V1C2 ATP6V1G1 AVPR1A B2M B4GALNT3 BARD1 BASP1 BBC3 BBOF1 BCAT1 BCL2L10 BEX1 BHLHE40 BIRC3 BMPR1B BST2 BTAF1 BTG2 BTG3 C11orf96 C11orf97 C1R C1S C1orf122 C1orf87 C20orf96 C2CD4A C2CD4B C3 C4BPA C6 C6orf118 C6orf132 C7orf57 CA12 CABCOCO1 CACNA1C CADM1 CALCRL CALD1 CALM2 CAMK2N1 CAPN6 CAPS CAPSL CATIP CAVIN1 CAVIN2 CBR3 CC2D2A CCDC146 CCDC17 CCDC170 CCDC180 CCDC187 CCDC191 CCDC198 CCDC34 CCDC40 CCDC6 CCDC68 CCDC69 CCDC74A CCDC74B CCDC78 CCDC80 CCDC81 CCDC88C CCHCR1 CCL2 CCL20 CCL3 CCL4 CCL5 CCN1 CCN2 CCNA1 CCNB1 CCND1 CCND2 CCNL1 CCNO CD24 CD248 CD36 CD44 CD47 CD55 CD74 CD83 CDA CDC20B CDH11 CDH2 CDHR3 CDHR4 CDK6 CDKN1A CDKN1C CDKN2AIP CDYL2 CEBPB CEL CENPF CENPM CEP126 CEP350 CEP70 CEP83 CETN2 CFAP100 CFAP107 CFAP126 CFAP144 CFAP157 CFAP210 CFAP221 CFAP251 CFAP263 CFAP276 CFAP298 CFAP299 CFAP300 CFAP36 CFAP43 CFAP44 CFAP45 CFAP46 CFAP47 CFAP52 CFAP53 CFAP54 CFAP57 CFAP65 CFAP69 CFAP73 CFAP74 CFAP77 CFAP90 CFAP91 CFAP95 CFAP96 CFD CFTR CGNL1 CHST2 CHST6 CIBAR2 CIMAP1B CIMAP3 CIMIP1 CIMIP2B CITED2 CITED4 CKB CKS2 CLDN1 CLDN10 CLDN22 CLDN3 CLDN4 CLEC4E CLGN CLSTN2 CLU CLXN CMYA5 CNKSR3 CNN1 CNN3 CNTN1 CNTRL COL12A1 COL14A1 COL15A1 COL18A1 COL1A1 COL1A2 COL27A1 COL3A1 COL4A1 COL5A1 COL5A2 COL6A1 COL6A2 COL6A3 COL9A2 COLEC11 COMP COTL1 CP CPE CPM CPVL CPXM1 CRABP2 CREB3L1 CRIM1 CRISP2 CRISP3 CRISPLD1 CRYAB CRYBG3 CSMD2 CSPP1 CSRNP1 CSRP2 CST1 CTNNA2 CTSC CTSH CTSS CTSV CTXN1 CXCL1 CXCL14 CXCL17 CXCL2 CXCL3 CXCL8 CXCR4 CYB5A CYP2C9 CYP3A5 CYTH4 CYYR1 DAAM1 DAB1 DAB2 DCDC2 DCN DCXR DDIT3 DDIT4 DDR2 DDX52 DEFB1 DHCR24 DHRS3 DHRS7 DIO2 DIO3 DIPK2B DKK3 DLEC1 DLG5 DMKN DNAAF1 DNAAF11 DNAAF4 DNAH10 DNAH11 DNAH12 DNAH3 DNAH5 DNAH6 DNAH7 DNAH9 DNAI1 DNAI2 DNAI3 DNAI4 DNAI7 DNAJA4 DNAJB1 DNALI1 DNER DPP4 DPP6 DPYSL2 DRC1 DRC11 DRC12 DRC2 DRC3 DRC9 DSC2 DSP DST DTHD1 DTX1 DUOX1 DUOXA1 DUSP1 DUSP2 DUSP23 DUSP5 DUSP6 DYDC2 DYNC2H1 DYNC2I1 DYNLRB2 DYNLT2B DYNLT3 DYNLT4 DZIP1 DZIP3 E2F7 ECI2 ECM1 EDN1 EDN3 EDNRA EDNRB EEA1 EEF1B2 EFCAB10 EFHC2 EFNA1 EFNB2 EGFL6 EGLN3 EGR1 EGR3 EGR4 EHD2 EIF4E3 ELAPOR1 ELF3 ELK3 EMID1 EMILIN1 EMILIN2 EMILIN3 EMP3 ENKUR ENPP2 ENPP3 EPAS1 EPB41L2 EPHA2 EPHB3 EPS8 EPSTI1 ERBB4 ERICH3 ERLEC1 ERLN ERN1 F10 FABP6 FADS1 FADS2 FAM107A FAM110C FAM13A FAM177A1 FAM181B FAM216B FAM229B FAM3C FAM43A FAM81B FANK1 FAT3 FBLN1 FBLN2 FBN1 FBN2 FBXO32 FCGRT FERMT2 FGF7 FGF9 FGL1 FHAD1 FILIP1 FKBP10 FKBP5 FLNA FLNC FLT1 FN1 FNIP2 FOLR1 FOS FOSB FOSL2 FOXJ1 FOXO1 FOXP1 FREM2 FRMD6 FSTL3 FTH1 FXYD3 FYN G0S2 GABARAPL1 GABRP GADD45A GADD45B GADD45G GALNT13 GAPDH GASK1B GAST GATA2 GBP1 GBP2 GBP4 GCLC GDA GDF15 GDF7 GEM GFOD1 GGT5 GJA1 GJA4 GLA GLIPR1 GMNN GMPR GNAS GNG11 GNG4 GNLY GOLGA8A GOLGA8B GOLIM4 GPR155 GPR161 GPR173 GPR183 GPRC5A GPX3 GRAMD1C GREB1 GREM2 GRIA3 GRN GSN GSTA3 GSTM3 GUCY1A2 GUSB GYPC H1-0 H1-3 H1-4 H1-5 H2AC12 H2AX H2AZ1 H3-3A H4C3 HABP2 HACD1 HAL HAND2 HAP1 HBB HELZ HERPUD1 HES1 HES4 HES6 HIPK1 HLA-B HLA-DMB HLA-DOB HLA-DPA1 HLA-DPB1 HLA-DRA HLA-DRB1 HLA-DRB5 HMGB2 HMGCR HMGN3 HMGN5 HNMT HNRNPA1 HNRNPH1 HOATZ HOMER2 HOXA11 HOXD10 HOXD9 HPGD HSD17B2 HSPA1A HSPA1B HSPA2 HSPB6 HSPG2 HSPH1 HTRA1 HYDIN ICAM1 ID1 ID3 ID4 IDH1 IDI1 IDO1 IER2 IER3 IER5 IER5L IFI16 IFI27 IFI6 IFITM3 IFNGR1 IFT54 IFT57 IFT81 IGF1 IGFBP1 IGFBP2 IGFBP3 IGFBP4 IGFBP5 IGFBP6 IGFBP7 IHH IK IL1B IL1R1 IL32 IL33 IL4I1 IL6 IL6ST IMPA2 INAFM1 INHBB INSR IP6K3 IQGAP2 IQUB IRF1 IRX3 ISG15 ISLR ITGA1 ITGA2 ITGA6 ITGA8 ITGA9 ITGB8 ITIH5 ITM2C ITPKC ITPR2 IVNS1ABP JAZF1 JUN JUNB KANK2 KCNAB3 KCND3 KCNK3 KDM6B KIAA1210 KIF21A KIF27 KIF4A KIF9 KIR2DL4 KLF10 KLF4 KLF5 KLF6 KLF9 KLHL6 KMO KRT17 KRT19 KRT23 KRT7 KRT8 LAMA2 LAMA3 LAMA5 LAMB1 LAMB3 LAMP5 LCA5 LCN2 LCNL1 LCP1 LDHA LDLRAD1 LEF1 LEFTY1 LEFTY2 LEPR LGALS1 LGALS3 LGR5 LIF LIFR LIMS1 LMCD1 LMO2 LMO7 LMOD1 LONRF2 LPIN2 LPIN3 LRATD2 LRIG3 LRP1 LRP4 LRRC1 LRRC10B LRRC17 LRRC34 LRRC46 LRRC75A LRRIQ1 LRRK1 LRRTM1 LRRTM2 LSAMP LTBP1 LTBP4 LTF LUM LYL1 LYPLAL1 LYZ MAF MAFF MAGED1 MAGI1 MAL MAML2 MAOA MAP1B MAP2K6 MAP3K19 MAP3K5 MAP6 MAPK15 MAPK8IP3 MAPRE3 MARCKSL1 MATN2 MBNL2 MCAM MCC MDK MDM2 MECOM MEIS2 MET MFGE8 MFSD2A MGP MGST2 MIDEAS MIDN MIF MITF MLF1 MME MMP11 MMP16 MMP19 MMP2 MMP26 MMP7 MNS1 MORN2 MORN5 MOSPD1 MOXD1 MPZL2 MRC2 MRPL3 MRPS2 MS4A8 MSLN MSX1 MSX2 MT-ATP8 MT-CO3 MT-ND1 MT-ND2 MT-ND3 MT-ND4L MT-ND5 MT1E MT1F MT1G MT1H MT1M MT1X MT2A MTCL1 MTF1 MTHFD2 MUC15 MUC16 MXRA5 MXRA8 MYADM MYB MYC MYH11 MYL9 MYLK MYOF NABP1 NAMPT NAP1L1 NCOA7 NDRG1 NEDD4 NEDD9 NEK10 NEK11 NEK5 NES NFIB NFKBIA NFKBID NFKBIZ NHERF1 NHS NICOL1 NID1 NID2 NKTR NLGN1 NME5 NNMT NOSTRIN NPAS3 NPHP1 NPR1 NPR3 NPW NR2F1 NR2F2 NR4A1 NR4A2 NR4A3 NR5A2 NRARP NRP1 NRXN3 NSG1 NT5E NTRK3 NUAK2 NUDT11 NUDT16 NUP153 NUPR1 NWD1 OAT OCIAD2 ODAD1 ODAD2 ODAD4 ODC1 ODF2L OLFM4 OLFML3 OMG OPRK1 ORAI2 OSR2 OVGP1 OVOL1 P3H2 P4HA1 PABPC4 PABPC4L PACRG PAEP PAGE4 PALLD PAM PAPLN PAPSS1 PARM1 PAX8 PCDH10 PCDH17 PCDH9 PCLO PCM1 PCOLCE PCSK1N PDCD4 PDE4B PDGFRB PDK4 PDLIM1 PDLIM4 PDS5B PDZD2 PDZK1IP1 PDZRN3 PEA15 PEG10 PERP PGGHG PGR PGRMC1 PHKG1 PHLDA1 PHLDA2 PHYHIPL PIERCE1 PIGR PIH1D2 PIK3R1 PIM1 PIM3 PKDCC PKHD1L1 PLA2G4F PLAAT3 PLAAT4 PLAC8 PLAC9 PLAT PLCB1 PLCB4 PLCE1 PLCL1 PLCXD3 PLEK PLEKHH2 PLEKHS1 PLK2 PLPP1 PLPPR3 PLTP PLXNA3 PMAIP1 PMEPA1 PMM1 PMP22 PODXL POLR1F POU5F1 PPA1 PPIA PPIL6 PPM1H PPM1L PPP1R15A PPP1R18 PPP1R3B PPP1R3G PRAME PRICKLE1 PRICKLE2 PRKCA PRKG1 PRKX PRR15 PRR16 PRR29 PRRX1 PRSS12 PRTFDC1 PRUNE2 PSAT1 PTCH1 PTGDS PTGS1 PTGS2 PTMS PTN PTP4A1 PTPRR PWWP3B PXDC1 PXDN QSOX1 RAB11A RAB11FIP1 RAB36 RALGAPA2 RAMP1 RAMP2 RARRES2 RASD1 RASGRP2 RASSF2 RASSF4 RASSF8 RBMX RBP1 RBP4 RBP7 RDH10 RERE RETREG1 REV3L RFLNB RFX2 RFX3 RGS10 RGS16 RGS2 RGS22 RGS7BP RHOB RHOJ RIBC1 RIBC2 RIIAD1 RILPL2 RIMKLB RIPK4 RNASET2 RND3 RNF150 RNF152 RNF19A ROPN1L RORB RPGR RPL10 RPL10A RPL11 RPL12 RPL13 RPL13A RPL18A RPL22L1 RPL23A RPL29 RPL3 RPL32 RPL34 RPL35A RPL36A RPL37 RPL37A RPL41 RPL5 RPL6 RPL7A RPL8 RPLP1 RPS10 RPS12 RPS14 RPS15A RPS17 RPS18 RPS19 RPS2 RPS23 RPS24 RPS26 RPS27 RPS27A RPS3 RPS3A RPS4X RPS5 RPS6 RPS6KA5 RPS7 RPS8 RPS9 RPSA RSPH1 RSPH4A RSPH9 RUNX1T1 RUVBL1 RXFP1 S100A1 S100A10 S100A11 S100A14 S100A16 S100A4 S100A6 S100P SAA1 SAA2 SAMD11 SAMD9 SAMHD1 SAT1 SAXO2 SCARA5 SCCPDH SCD SCGB1D2 SCGB1D4 SCGB2A1 SCGB2A2 SCIN SCNN1B SCNN1G SDC2 SDC3 SDC4 SDCBP2 SDK2 SEC11C SEC14L1 SECISBP2L SELENOM SEMA3A SEMA3B SEMA3C SEMA3E SEMA5A SERPINA1 SERPINA5 SERPINA6 SERPINB9 SERPINF1 SERPING1 SERPINH1 SESN3 SESTD1 SFN SFRP1 SFRP4 SGK1 SH2D3C SH3BGRL3 SH3PXD2A SH3YL1 SHISA6 SHROOM3 SIAH3 SKIL SLC15A1 SLC15A4 SLC16A1 SLC16A6 SLC18A2 SLC1A1 SLC20A1 SLC23A1 SLC25A25 SLC25A29 SLC26A2 SLC26A7 SLC2A3 SLC30A2 SLC34A2 SLC38A2 SLC39A10 SLC3A1 SLC40A1 SLC47A1 SLC4A7 SLC51B SLC60A1 SLC7A1 SLC7A4 SLC7A8 SLC8A1 SLCO3A1 SLFN5 SLPI SMAD9 SMARCA1 SMC2 SMIM31 SMOC2 SMS SNCAIP SNRNP25 SNTN SNX10 SNX29 SOCS1 SOCS3 SOD2 SOD3 SORBS1 SOX17 SOX4 SOX5 SOX7 SPA17 SPAG1 SPAG16 SPAG17 SPAG9 SPARC SPARCL1 SPATA17 SPATA18 SPATA6 SPDEF SPEF1 SPEF2 SPIN2A SPMIP6 SPON1 SPON2 SPP1 SPRY1 SPTBN1 SPTBN4 SPTLC3 SQLE SRD5A2 SRD5A3 SRGN SST ST3GAL1 ST3GAL5 ST3GAL6 STC1 STEAP4 STING1 STK33 STMN1 STMND1 STOML3 STX18 STX2 STXBP6 SV2A SYBU SYNC SYNE1 SYNE2 SYNPO2 SYT1 TACSTD2 TAGLN TAP1 TBX3 TC2N TCF4 TCIM TCN1 TEKT1 TEKT2 TEKT4 TET1 TEX9 TFCP2L1 TFPI2 TGFB1I1 TGFB2 TGFBI TGFBR3 TGM2 THBD THEM4 THSD4 TIMP1 TIMP2 TIMP3 TIPARP TIPE1 TM4SF1 TM4SF18 TMC5 TMEM101 TMEM132C TMEM144 TMEM154 TMEM158 TMEM232 TMEM37 TMEM45A TMEM92 TMSB10 TMSB4X TMT1A TMX4 TNC TNFAIP2 TNFAIP3 TNFRSF12A TNFSF10 TNNC1 TNNT1 TNS1 TP53INP1 TP73 TPD52L1 TPM1 TPM2 TPM4 TPPP3 TRAM1 TRIB1 TRIM31 TRIM55 TRNP1 TRPC4 TRPM6 TSC22D1 TSHZ2 TSHZ3 TSKU TSPAN1 TSPAN32 TSPAN8 TSPYL2 TTC21B TTC29 TTN TUBA1B TUBA4A TUBA4B TUBB2A TUBB4B TUNAR TWIST1 TWIST2 TXNDC16 TXNIP TYMP UBN2 UBXN10 UCK2 UGT2B17 ULK1 UNC80 UPK1B UPP1 USP13 USP2 USP53 UTRN VCAN VEGFA VIM VMP1 VNN1 VTCN1 VWA3A VWA3B VWC2 VWF WARS1 WDFY3 WDR38 WDR54 WDR72 WFDC2 WNT5A WNT7A WSB1 WWTR1 XDH ZBBX ZBTB20 ZC3H12A ZCCHC12 ZCCHC24 ZDHHC1 ZEB1 ZEB2 ZFP36 ZFP36L1 ZFP36L2 ZMIZ1 ZMYND10 ZNF331 ZNF486 ZNF521 ZNF532 ZNF611 ZNF711 ZYX

Column: 41591_2024_3407_MOESM2_ESM.xlsx-Supplmentary_Table_9-Supplementary_Table_9_Statistics_of_marker_genes_associated_with_Epithelia_to_Stroma_Transition_cell_subpopulations_scRNA-Seq_dataset
Genes (796): A2M ABCA1 ABCG1 ABI3BP ACSL4 ACSL5 ACSM3 ACTA2 ACTB ACTN1 ADAMTS1 ADAMTS15 ADAMTS19 ADAMTS2 ADAMTS5 ADAMTS6 ADAMTS9 ADGRA2 ADGRF1 ADIRF ADM ADRA2A ADRA2C AGR2 AGR3 AIMP1 AKAP12 AKAP13 AKAP19 ALDH1A1 ALDH1A2 ALPG AMIGO2 ANAPC4 ANGPTL1 ANKRA2 ANKRD33B ANLN ANXA1 ANXA2 ANXA4 AOX1 APCDD1 APOC1 APOD APOE APOL1 AQP3 AR AREG ARG2 ARHGAP18 ARHGAP20 ARHGAP28 ARL4C ASRGL1 ASS1 ATF3 ATP2B4 ATP2C2 ATP5F1E ATP5MK ATP6V1G1 AVPR1A B4GALNT3 BACE2 BASP1 BCAT1 BHLHE40 BIRC3 BTBD3 BTG2 BUB1 C11orf96 C12orf75 C1QTNF6 C1R C1S C1orf122 C1orf21 C2CD4A C2CD4B C3 C4BPA CA12 CALCRL CAMK2N1 CAPS CAPSL CAV1 CAVIN1 CAVIN2 CBLB CCDC146 CCDC170 CCDC71L CCDC80 CCL2 CCL20 CCL3 CCL4 CCL5 CCN1 CCN2 CCND1 CCND2 CD24 CD248 CD36 CD44 CD74 CDA CDH11 CDK6 CDKN1A CDKN1C CDYL2 CEBPB CENPF CENPU CEP112 CEP126 CFAP144 CFAP276 CFAP43 CFAP44 CFAP45 CFAP53 CFAP90 CFD CFH CFTR CGNL1 CHI3L2 CHRD CHST2 CHSY1 CILP CIMAP3 CIMIP1 CITED2 CITED4 CKB CLDN22 CLDN4 CLEC2B CLMP CLSTN2 CLU CNN1 CNTN1 CNTN4 CNTROB COL14A1 COL15A1 COL16A1 COL18A1 COL1A1 COL1A2 COL3A1 COL4A1 COL4A2 COL5A1 COL5A2 COL6A1 COL6A2 COL6A3 COMP COTL1 COX7A2 CPE CPXM1 CREB3L1 CRIP1 CRISP3 CRYAB CSTB CTSK CTSL CXCL1 CXCL14 CXCL2 CXCL3 CXCL8 CYB5A CYP2C9 DAAM1 DACH1 DAXX DCDC2 DCN DDIT4 DDX5 DDX52 DEFB1 DEGS2 DENND11 DHCR24 DHRS3 DHRS7 DIO2 DLG5 DLGAP5 DNAH12 DNAH7 DNAJB1 DPP4 DPP6 DSEL DSP DUSP1 DUSP2 DUSP23 DYNLT3 DZIP1L EBF1 ECM1 EDN3 EDNRA EDNRB EFEMP1 EFHD1 EFNA5 EFNB2 EGR1 EGR3 EHF EIF4E3 ELAPOR1 ELF3 ELN EMCN EMILIN2 EMILIN3 EMP1 EMP3 ENG ENPP1 ENPP3 EPOR EPS8 ERAP2 ERICH3 EZR FADS1 FAM107A FAM177A1 FAM3C FAP FBLN2 FBLN5 FBN1 FBXO32 FGF10 FGF7 FGF9 FILIP1 FKBP5 FLNA FLNB FLT1 FN1 FOS FOSB FOXL2 FOXP1 FRMD6 FSTL1 FSTL3 FTH1 FXYD3 GABRP GADD45A GADD45B GADD45G GAPDH GAST GATA2 GBP1 GDF7 GJA1 GNAS GNG11 GNLY GOLGA8A GPC6 GPNMB GPR183 GPRC5A GPX3 GREB1 GRN GSN GSTP1 GTF3C6 GUCY1A2 H1-3 H1-4 H1-5 H2AZ1 H4C3 H4C5 HAND2 HAP1 HAS2 HEG1 HES1 HES4 HEYL HIC1 HINT1 HLA-DPA1 HLA-DPB1 HLA-DRA HLA-DRB1 HLA-DRB5 HMGB2 HMGCR HNMT HOATZ HOMER2 HOOK1 HOXB7 HOXD10 HOXD9 HSD17B2 HSP90AA1 HSPA1A HSPA1B HSPB6 HTR2B HTRA1 HYDIN ICAM1 ID1 ID2 ID3 ID4 IDH1 IDO1 IER2 IER3 IER5 IER5L IFI27 IFI6 IGF1 IGFBP2 IGFBP3 IGFBP4 IGFBP5 IGFBP6 IGFBP7 IL15 IL1B IL20RA IL6 IL6ST IMPA2 IRF1 IRS1 IRS2 IRX3 ISLR ITGA1 ITGA5 ITGA6 ITGA8 ITGB8 ITIH5 ITPR2 IVNS1ABP JAZF1 JUN JUNB JUND KCND3 KCNK3 KCTD12 KIAA0825 KIAA1210 KIF4A KLF10 KLF4 KLF9 KLHL13 KRT17 KRT19 KRT8 LAMA2 LAMA5 LAMC3 LCN2 LDHA LEFTY1 LGALS1 LGALS3 LGR5 LIMS1 LMCD1 LMOD1 LOX LPIN3 LRATD2 LRP1 LRRC17 LRRC75A LRRK1 LRRTM1 LSAMP LTBP4 LTF LUC7L3 LUM LYPLAL1 MAF MAFF MAGI3 MAML2 MAOA MAOB MAP1A MAP1B MAP2K6 MAP3K5 MAP7 MAPK8IP3 MATN2 MCC MCL1 MECOM MEDAG MEIS1 MFAP4 MFGE8 MGP MIF MME MMP11 MMP2 MMP7 MOB3B MOXD1 MPC2 MRC2 MRPS2 MS4A8 MT-ATP6 MT-ATP8 MT-CO1 MT-CO2 MT-CO3 MT-ND1 MT-ND2 MT-ND3 MT-ND4 MT-ND4L MT-ND5 MT1E MT1F MT1G MT1H MT1M MT2A MTF1 MUC16 MXRA5 MXRA8 MYADM MYC MYL12A MYL6 MYL9 NABP1 NAMPT NBEA NBL1 NCOA7 NDNF NDUFB4 NEDD9 NFIA NFKBIA NFKBIZ NHS NID1 NID2 NKTR NNMT NOTCH3 NOVA1 NPR1 NPW NR2F1 NR4A1 NRCAM NRP1 NTRK3 NUPR1 OLFM4 OSR2 P4HA1 PAEP PAGE4 PAK3 PALLD PALMD PAMR1 PAPLN PAPSS2 PARM1 PAX8 PCCA PCOLCE PDGFRA PDGFRB PDZRN3 PGR PGRMC1 PHKG1 PHYHIPL PIGR PIK3R1 PIM1 PKHD1L1 PLAAT3 PLAGL1 PLAT PLCB4 PLCE1 PLCL1 PLCXD3 PLEKHA5 PLPP1 PLXNA3 PLXNC1 PLXND1 PMAIP1 PMEPA1 PMP22 PNP PODXL POLR1A POLR1F PPA1 PPIA PPM1L PPP1R14A PPP1R15A PRAME PRDM1 PRICKLE1 PRICKLE2 PRNP PRSS12 PSAT1 PTCH1 PTGDS PTGS1 PTGS2 PTN PTPN13 PTTG1 PWWP3B RAB11A RAB11FIP1 RAB31 RALGPS2 RARRES1 RASD1 RASSF2 RBMX RBP1 RBP7 REV3L RFX3 RGCC RGS16 RGS2 RHOB RHOT2 RIMKLB RIPK4 RNASET2 RND3 RNF150 RNF24 ROBO1 ROCK2 RORB RPL10 RPL11 RPL12 RPL18A RPL29 RPL32 RPL34 RPL36A RPL37 RPL37A RPL41 RPLP1 RPS12 RPS17 RPS18 RPS2 RPS21 RPS24 RPS26 RPS27 RPS4X RPS6KA5 RPS8 RPS9 RSPH1 RSPO3 RSRP1 RUNX1T1 S100A1 S100A10 S100A11 S100A14 S100A4 S100A6 S1PR3 SAA1 SAMHD1 SAT1 SCARA5 SCCPDH SCGB1D2 SCGB2A1 SCGB2A2 SDC3 SDCBP2 SDK2 SEC11C SEC61G SEMA3C SERPINA1 SERPINF1 SERPING1 SERPINH1 SESN3 SESTD1 SFRP1 SFRP4 SGK1 SH3BGRL3 SHISA6 SLC15A1 SLC15A4 SLC16A7 SLC18A2 SLC1A1 SLC26A2 SLC26A7 SLC2A3 SLC30A2 SLC34A2 SLC3A1 SLC40A1 SLC44A1 SLC6A6 SLC8A1 SLF2 SLFN5 SLPI SMC2 SMIM31 SMOC2 SMTN SNAI2 SNCAIP SNX10 SOCS3 SOD2 SORBS1 SOX17 SOX4 SOX5 SPAG17 SPARC SPARCL1 SPEF2 SPHK1 SPINK1 SPMIP6 SPOCK1 SPON2 SPP1 SPRY1 SPTLC3 SRD5A3 SST ST3GAL5 ST6GALNAC1 STC1 STMN1 STRA6 STX18 SULF2 SYNC SYNE1 SYNE2 SYNPO2 SYT1 TACSTD2 TAGLN TBX3 TC2N TCF4 TCN1 TEAD1 TET2 TFAP2C TFCP2L1 TFPI TFPI2 TGFBI TGFBR3 TGM2 THBS1 THSD4 THSD7A THY1 TIMP1 TIMP2 TIMP3 TIPARP TM4SF1 TM4SF18 TMEM132C TMEM154 TMEM158 TMEM196 TMEM259 TMEM37 TMEM45A TMEM92 TMSB10 TMSB4X TMT1A TNC TNFAIP2 TNFAIP3 TNFSF10 TNNC1 TPM2 TPPP3 TPT1 TRIB1 TRPC6 TSC22D1 TSC22D3 TSHZ2 TSHZ3 TSPAN1 TSPAN8 TST TSTD1 TTC21B TTN TUBA1A TUBA1B TUBA4A TUBB4B UBA52 ULK1 UNC5B UPK1B UQCR10 UQCRQ USP53 UTRN VASN VCAN VIM VTCN1 VWC2 VWF WARS1 WFDC2 WNT4 WNT5A WT1 XAF1 ZBTB20 ZCCHC12 ZCCHC24 ZEB1 ZFP36 ZFP36L2 ZNF532 ZNF704 ZYX

Column: 41591_2024_3407_MOESM2_ESM.xlsx-Supplementary_Table_10-Unnamed_3
Genes (158): ADGRE5 ADM ALCAM ANGPT1 ANGPT2 ANGPTL1 ANGPTL2 ANXA1 AREG BMP2 BMP7 BMP8B C3 CADM1 CCL2 CCL20 CCL3 CCL3L1 CCL4 CCL5 CD22 CD6 CD69 CD80 CD86 CDH1 CDH2 CDH5 CLEC2B CLEC2D COL1A1 COL1A2 COL4A1 COL4A2 COL4A5 COL4A6 COL6A1 COL6A2 COL6A3 COL6A6 COL9A2 COMP CSF1 CX3CL1 CXCL1 CXCL12 CXCL13 CXCL2 CXCL3 CXCL8 DLL1 DLL4 DSC2 EDN1 EDN3 EFNA1 EFNA5 EFNB1 EFNB2 ESAM FCER2 FN1 GDF15 GDF7 GRN GZMA HBEGF HGF HLA-A HLA-B HLA-C HLA-DMA HLA-DMB HLA-DOA HLA-DOB HLA-DPA1 HLA-DPB1 HLA-DQA1 HLA-DQA2 HLA-DQB1 HLA-DRA HLA-DRB1 HLA-DRB5 HLA-E ICAM1 ICAM2 IGF1 IL16 IL1B ITGB2 JAG1 JAG2 JAM2 JAM3 KITLG LAMA2 LAMA3 LAMA4 LAMA5 LAMB1 LAMB3 LAMC1 LAMC3 LCK LGALS9 LIF MADCAM1 MDK MIF NAMPT NCAM1 NEGR1 NRG1 NRG2 NRXN2 NRXN3 OSM PDGFA PDGFB PDGFC PDGFD PECAM1 PGF PROS1 PTN PTPRC RARRES2 SELE SELL SELPLG SEMA3A SEMA3B SEMA3C SEMA3E SEMA4D SEMA5A SEMA5B SEMA6A SEMA6B SPP1 THBS1 THBS2 THBS4 THY1 TNC TNF TNFSF13B TNXB VEGFA VEGFC WNT16 WNT2 WNT2B WNT4 WNT5A WNT5B WNT6 WNT7A

Column: 41591_2024_3407_MOESM2_ESM.xlsx-Supplementary_Table_10-Unnamed_4
Genes (98): ACKR1 ACKR3 ALCAM AXL C3AR1 CADM1 CALCRL CCR1 CCR5 CCR6 CD22 CD28 CD34 CD36 CD4 CD44 CD47 CD55 CD6 CD72 CD8A CD8B CDH1 CDH2 CDH5 CMKLR1 CSF1R CX3CR1 CXCR3 CXCR4 CXCR5 DSG2 EDNRA EDNRB EGFR EPHA2 EPHA4 EPHA7 EPHB3 ERBB4 ESAM F2R FLT1 FLT4 FPR1 FZD10 FZD3 FZD4 FZD7 HAVCR2 ICAM1 ICAM2 IGF1R IL1R2 INSR ITGAL JAM2 JAM3 KDR KIR2DL1 KIR2DL3 KIT KLRB1 KLRC1 KLRG1 LILRB3 LRP1 MADCAM1 MCAM MET MRC1 NCAM1 NCAM2 NEGR1 NLGN1 NLGN2 NOTCH1 NOTCH3 NOTCH4 PDGFRA PDGFRB PECAM1 PLXNA2 PLXNA3 PLXNA4 PLXND1 PODXL PTPRC SDC2 SDC3 SDC4 SELE SELL SORT1 TEK TGFBR2 TNFRSF13C TNFRSF1B

Column: 41591_2024_3407_MOESM2_ESM.xlsx-Supplementary_Table_10-Unnamed_9
Genes (45): ADGRE5 ALCAM CALCR CD22 CD6 CD80 CD86 CDH1 CDH5 CHDH CRYGC EGF ESAM F11R FCER2 FN1 GRN HGF IGF1 IL16 IL1A ITGB2 KIT LCK LIFR MIF NAMPT NCAM1 OSM PECAM1 PROS1 PTN PTPRC RNASE2 SELE SELL SELPLG SEMA3B SEMA3F SPP1 THBS1 THY1 TNF TNFSF13B VEGFA
